Source: Rummagene, which extracts columns of genes from supplementary tables. Genes are given as human symbols even where the study used another organism, and not in the table's order.

Genes (6): ARG1 TNF TCN1 IDO1 MT-CO2 TGFB1
Column: CTI2-7-e1037.nxml--Unnamed_0
Caption: the HC, CIS and MS groups, with the exception of a positive correlation between ARG**1**  Correlations between IDO1 and ARG1 mRNA levels and cytokine and COX2 mRNA levels in PBMCs from HCs and CIS and MS patients. Correlation coefficients (r) are shown; a negative sign indicates an inverse correlation. Bold indicates a statistically significant correlation (P < 0.05)HC n = 7IDO1TNFIL‐1BIL‐6COX2IL‐10TGFBARG1

Paper: PMC6095938
